Source: Rummagene, which extracts columns of genes from supplementary tables. Genes are given as human symbols even where the study used another organism, and not in the table's order.

Genes (6): ASXL1, CBL, FLT3, NPM1, NRAS, TP53
Column: BLOODA_ADV-2026-019670-mmc1.pdf-0-Unnamed_2; BLOODA_ADV-2026-019670-mmc1.pdf-1-Unnamed_2

Genes (6): BCORL1, DNMT3A, IDH1, NPM1, TET2, WT1
Column: BLOODA_ADV-2026-019670-mmc1.pdf-0-Unnamed_3; BLOODA_ADV-2026-019670-mmc1.pdf-1-Unnamed_3

Genes (5): BCORL1, IDH2, NPM1, TET2, WT1
Column: BLOODA_ADV-2026-019670-mmc1.pdf-0-Unnamed_7; BLOODA_ADV-2026-019670-mmc1.pdf-1-Unnamed_7

Paper: PMC13685983
